Paper: PMC7605255
Source: Rummagene, which extracts columns of genes from supplementary tables. Genes are given as human symbols even where the study used another organism, and not in the table's order.

Column: supp_gr.264473.120_Supplemental_Table_S1.xlsx-Genes-Gene_symbol
Caption: Supplemental Material
Genes (89): SLC19A1, ZNF33B, C10orf88, IFT38, SPEN, CERCAM, MAPK12, ZNF487, CATSPERH, LTO1, JAM3, DENND6B, BRD1, MOV10L1, NCAPH2, UTF1, ZBED4, LMF2, SEPTIN5, MAX, NAV2, CSGALNACT2, MAPKBP1, HDAC10, CRELD2, CAMK2A, ZNF75A, SFSWAP, IL17REL, FGF4, VENTX, MAPK11, ZNF485, MIOX, UFD1, FGF3, SLC35B2, PLCG2, HNRNPF, ZNF32, TPRKB, MGRN1, URM1, TRABD, PANX2, FKBP1A, RASGEF1A, SHTN1, NFKBIE, SRARP, VIPAS39, MLC1, MAP2K5, KMT5A, ZNF239, ACADSB, RET, CDC45, PIM3, TBX1, TNRC6C, BMS1, FGF19, CLTCL1, ODF2, CLDN5, CFAP46, PPP6R2, TIGD7, ADM2, LINS1, ALG12, CCND1, PLXNB2, ASB7, APOL6, IKZF5, RGS6, HSPB7, MRPL14, SBF1, ADCY9, GLE1, NPTX1, CEP295NL, ZBTB17, CAPN11, IGSF9B, RILPL1
